Paper: PMC7448342
Source: Rummagene, which extracts columns of genes from supplementary tables. Genes are given as human symbols even where the study used another organism, and not in the table's order.

Column: 12943_2020_1251_MOESM4_ESM.docx-0-Symbol
Caption: global expression analysis was shown in Additional file 3 (Fig. S1). A total of 1**4**  Additional file 4: Table S2. List of candidate genes upregulated in gastric cancer tissues of patients with metachronous metastasis
Genes (14): XPNPEP2 CYP2W1 CYP2B6 MSLN PROX1 IL22RA1 DPEP1 APOC2 TMEM178B SYP CHRNB2 BSN NPTXR ASCL2
